Paper: PMC8578461
Gene lists read by software from the paper's tables and supplementary files (Rummagene). Names were converted to human gene symbols, whatever the organism studied; row order is not kept.

Column: v1.xml-Table_1-Gene_Name
Genes (16): FGF1, TPPP, MAG, MBP, NFATC2, OMG, NKX6-2, GPR17, MOBP, PLP1, ENPP6, CNP, MYRF, CSPG4, ENPP2, MOG
